Gene lists read by software from the paper's tables and supplementary files (Rummagene). Names were converted to human gene symbols, whatever the organism studied; row order is not kept.

Genes (6): MC5R MC3R SCYL2 SYNE1 ERGIC1 LGI4
Column: RIMP_A_2213212_SM8194.pdf-1-Unnamed_3

Genes (5): TOR1A SCYL2 ERGIC1 SYNE1 LGI4
Column: RIMP_A_2213212_SM8194.pdf-3-Affiliation

Paper: PMC11809769
